Source: Rummagene, which extracts columns of genes from supplementary tables. Genes are given as human symbols even where the study used another organism, and not in the table's order.

Genes (256): MIS18BP1, LIMK1, RIPK2, MAP3K9, SACK1D, HJURP, MAPK3, H2AX, CXCL9, MAP2K4, UNG, ROCK2, IL23A, RFC4, RIGI, BMP1, RAF1, ZRANB2, MAX, HRAS, CCL8, HMGN1, ENTREP3, MSH5, CXCL5, CXCL1, SERPING1, LTA, KIF23, MKI67, IL11, CD40, CDCA5, TTC38, CDKN3, C5, CDCA7, C4A, MYC, CENPQ, POLQ, FANCD2, FOS, MEF2C, DEPDC1B, CXCR4, CFD, ZC3HC1, MBOAT1, RAPGEF2, SREK1, TPX2, ORC1, RHOA, HSPB1, RAC1, TGFB3, TFRC, DEPDC1, MBL2, IFNB1, NUF2, PCF11, CCL11, BTBD3, CFL1, MSL1, MAPK14, CXCR1, GNAS, GRPEL1, MAP2K6, LBR, IL1B, GUSB, PDGFA, ABCF1, GNAQ, CD55, CCNA2, RSRP1, TLR4, CRP, PTK2, TNF, SLBP, MKNK1, VPS25, CSF2, IL1RAP, CKS2, PRR11, DLGAP5, JUN, CASP8AP2, ARL6IP1, CDKN1B, RIPK1, POLR2A, PIF1, LIPH, IL6R, PPIA, CDCA3, CDCA2, MAFF, CCR7, C3AR1, POLR1B, IL12B, PRKCA, CDC25B, MCM5, TBP, IL13, ATF2, USP1, IL7, ZNF367, H2BC21, ALAS1, DMXL2, PLAT, CCNF, MAPK8, WDR76, NOS2, VANGL1, RAD21, MAPKAPK5, MAPK1, TLR1, CCL13, MEF2D, MAP2K1, CDCA8, C6, MYD88, CCL22, TLR3, HSPB2, UBE2C, BUB1, PLCB1, RPL19, VCAM1, LTB, IL18, KIFC1, PGK1, CDC42, NFKB1, MAFG, TUBB, CCNE1, C1QB, SMTN, TRAF2, FZR1, G6PD, H2AC6, NR3C1, RHNO1, CFB, MEF2A, BCL6, IQGAP3, HLA-DRA, GMNN, CKAP2L, MAPKAPK2, CDC6, PCNA, IL18RAP, CEP55, CD40LG, TOLLIP, LAMC1, EZH2, PSRC1, CCL19, CCL4, CSF1, PLA2G4A, ITGA1, DDX11, RPS6KA5, BIRC5, H4C14, LRATD2, GPR37, DAXX, MAP3K7, CENPF, CCNB2, PTTG1, NFATC3, SAPCD2, CXCR2, E2F1, CXCL2, NEIL3, ERBB2, CASP3, C1S, C1R, NOX1, OAZ1, ESCO2, KEAP1, EEF1G, LY96, HDAC4, CCR3, FAM111B, E2F2, NCAPH, IFNA1, CCR1, TGFBR1, KPNA2, BORCS8-MEF2B, MAP3K5, INSIG2, NUSAP1, CDC20, CLTC, GAPDH, ANLN, IL22, CKAP5, TOP2A, KNSTRN, CCL16, CREB1, CXCL6, IL2, GNB1, MAP3K1, CCL24, IFNG, CEBPB, GOLGA8B, SLC17A2, RUMY2, ITGB2, NFE2L2, CHAF1B, TTK, STAT1, HIF1A, G2E3, MCM4, TGFB1, DDIT3, HPRT1
Column: pcbi.1003696.s008.csv--primerid
Caption: associated genes (n = 119). These genes provided coverage of the entire cell cycle (**Data Set S1**)  Gene information: Primerid, cbRank,cbPeaktime, expPeaktime, pvalue for 253 genes. The field primerid is the name of the gene in question, cbRank is the ranking from cyclebase.org, cbPeaktime is the peaktime reported in cyclebase.org (0 = g0, 100 = M), expPeaktime is the peaktime found in the experiment, pvalue is the hurdle model –log10 pvalue for the test in equation (1). Genes with NA in fields cbRank and cbPeaktime were not ranked in cyclebase. Genes with NA in all fields were filtered for lack of expression.(CSV)  Click here for additional data file

Paper: PMC4102402
